Paper: PMC9661764
Source: Rummagene, which extracts columns of genes from supplementary tables. Genes are given as human symbols even where the study used another organism, and not in the table's order.

Column: 12964_2022_979_MOESM3_ESM.docx-2-antibody
Caption: The lentiviral shuttle plasmid and its original packaging and envelope plasmids were prepared (psPAX**2**)  Additional file 2. Supplementary Tables. Table S1: shNRF2 sequences. Table S2: Primer sequences. Table S3: List of antibodies. Table S4: Plasmids sequences
Genes (5): CD44, ABCG2, ITGA6, BCL2, AR
